Source: Rummagene, which extracts columns of genes from supplementary tables. Genes are given as human symbols even where the study used another organism, and not in the table's order.

Genes (26): CCL11 CCL13 CCL17 CCL18 CCL19 CCL2 CCL20 CCL21 CCL22 CCL3 CCL4 CCL5 CCL7 CCL8 CX3CL1 CXCL1 CXCL10 CXCL11 CXCL12 CXCL13 CXCL16 CXCL2 CXCL5 CXCL8 CXCL9 XCL1
Column: fimmu-16-1547256.nxml-Table_1a-Gene

Genes (15): CCR1 CCR2 CCR3 CCR4 CCR5 CCR6 CCR7 CCR8 CX3CR1 CXCR1 CXCR2 CXCR3 CXCR5 CXCR6 XCR1
Column: fimmu-16-1547256.nxml-Table_1b-Gene

Paper: PMC11968728
